Paper: PMC7608396
Source: Rummagene, which extracts columns of genes from supplementary tables. Genes are given as human symbols even where the study used another organism, and not in the table's order.

Column: 41436_2016_BFgim201621_MOESM18_ESM.doc-0-Gene
Caption: Supplementary Table 2 (DOC 73 kb)
Genes (28): PMS2 EPCAM CHEK2 STK11 APC SMAD4 CDH1 PTEN MLH1 BRCA2 PALB2 MSH6 BMPR1A NBN AXIN2 BRCA1 XRCC2 BRIP1 MSH2 ATM FANCC VHL CDKN2A RAD51C MUTYH RAD51D BARD1 TP53
